Gene lists read by software from the paper's tables and supplementary files (Rummagene). Names were converted to human gene symbols, whatever the organism studied; row order is not kept.

Genes (168): ACTB, ACTG1, APOE, ARHGDIB, ATP5F1B, B2M, BCL2A1, C1QA, C1QB, C1QC, CCL18, CCL19, CD52, CD63, CD74, CD79A, CHCHD2, CKS2, COL1A1, COX7A2, CTSB, CTSZ, CXCL10, CXCL13, CXCL9, EEF1A1, EEF1B2, EEF2, ENO1, FAU, FCER1G, FDCSP, FTL, GAPDH, GNG8, GPX1, GSTO1, HLA-A, HLA-B, HLA-C, HLA-DRA, HLA-DRB1, HLA-E, HMGA1, HSP90AA1, HSP90AB1, HSPA8, HTN3, HTR3A, IGL, JCHAIN, LAPTM5, LCP1, LMO2, LY96, LYZ, MS4A1, MT-ATP6, MT-ATP8, MT-CO1, MT-CO2, MT-CO3, MT-CYB, MT-ND1, MT-ND2, MT-ND3, MT-ND4, MT-ND4L, MT-ND5, MT-ND6, MT2A, NDUFA1, NKG7, PCNA, PFN1, PPIA, PSAP, PTMA, RACK1, RASL11A, ROMO1, RPL10, RPL10A, RPL11, RPL12, RPL13, RPL13A, RPL15, RPL18, RPL18A, RPL19, RPL21, RPL23, RPL24, RPL27, RPL27A, RPL29, RPL3, RPL31, RPL32, RPL34, RPL35, RPL35A, RPL36, RPL36AL, RPL37A, RPL39, RPL4, RPL41, RPL5, RPL6, RPL7, RPL7A, RPL8, RPL9, RPLP0, RPLP1, RPLP2, RPS11, RPS12, RPS13, RPS14, RPS15, RPS16, RPS18, RPS19, RPS2, RPS20, RPS21, RPS24, RPS25, RPS26, RPS27, RPS27A, RPS28, RPS29, RPS3, RPS3A, RPS4X, RPS5, RPS6, RPS7, RPS8, RPS9, RPSA, S100A11, S100A8, S100A9, SELENOF, SFTPA1, SFTPA2, SLC25A5, SLC25A6, SLPI, SNRPD2, SRGN, STATH, TAGLN2, TIMP1, TMSB10, TMSB4X, TPI1, TPT1, TUBB, TYROBP, UQCRH, YBX1, ZG16B
Column: Table3.xlsx-Feuil1-symbol

Genes (27): ACTB, ACTG1, CD74, CD79A, EEF2, FTL, HLA-A, HLA-B, HLA-DRB1, HSP90AB1, MT-ATP6, MT-ATP8, MT-CO1, MT-CO2, MT-CO3, MT-CYB, MT-ND1, MT-ND2, MT-ND3, MT-ND4, MT-ND4L, MT-ND5, MT-ND6, PFN1, RPLP2, RPS2, TMSB10
Column: Table1.xlsx-Feuil1-archetype

Genes (59): B2M, CHCHD2, CKS2, COX7A2, CXCL13, EEF1A1, EEF1B2, FDCSP, GPX1, GSTO1, HLA-DRA, HTN3, JCHAIN, LY96, LYZ, ROMO1, RPL10A, RPL18A, RPL21, RPL24, RPL27, RPL27A, RPL31, RPL34, RPL35, RPL35A, RPL39, RPL41, RPL5, RPL9, RPLP0, RPS11, RPS12, RPS13, RPS14, RPS16, RPS18, RPS21, RPS27, RPS29, RPS3, RPS3A, RPS5, RPS6, RPS7, RPS8, RPS9, RPSA, S100A8, S100A9, SELENOF, SFTPA1, SFTPA2, SLPI, SRGN, STATH, TMSB4X, TPT1, ZG16B
Column: Table1.xlsx-Feuil1-Unnamed_1

Genes (118): ACTB, ACTG1, ARHGDIB, ATP5F1B, B2M, CD52, CD74, CD79A, CHCHD2, CKS2, CXCL13, EEF1A1, EEF1B2, EEF2, ENO1, FAU, FDCSP, FTL, GAPDH, HLA-A, HLA-B, HLA-C, HLA-DRA, HLA-DRB1, HLA-E, HMGA1, HSP90AA1, HSP90AB1, HSPA8, JCHAIN, LAPTM5, LCP1, LYZ, MS4A1, MT-CO3, MT-ND3, NDUFA1, PCNA, PFN1, PPIA, PSAP, PTMA, RACK1, RPL10, RPL10A, RPL11, RPL12, RPL13, RPL13A, RPL15, RPL18, RPL18A, RPL19, RPL21, RPL23, RPL24, RPL27, RPL27A, RPL29, RPL3, RPL31, RPL32, RPL34, RPL35, RPL35A, RPL36, RPL36AL, RPL37A, RPL39, RPL4, RPL41, RPL5, RPL6, RPL7, RPL7A, RPL8, RPL9, RPLP0, RPLP1, RPLP2, RPS11, RPS12, RPS13, RPS14, RPS15, RPS16, RPS18, RPS19, RPS2, RPS20, RPS21, RPS24, RPS25, RPS26, RPS27, RPS27A, RPS28, RPS3, RPS3A, RPS4X, RPS5, RPS6, RPS7, RPS8, RPS9, RPSA, SLC25A5, SLC25A6, SNRPD2, SRGN, TAGLN2, TMSB10, TMSB4X, TPI1, TPT1, TUBB, UQCRH, YBX1
Column: Table1.xlsx-Feuil1-Unnamed_2

Genes (8): C1QA, C1QB, C1QC, MT-ATP6, MT-CO1, MT-CYB, MT-ND4, MT-ND6
Column: Table1.xlsx-Feuil1-Unnamed_3

Genes (54): ACTB, ACTG1, APOE, B2M, C1QA, C1QB, C1QC, CCL18, CCL19, CD63, CD74, CTSB, CTSZ, CXCL10, CXCL9, EEF1A1, FCER1G, FTL, GPX1, HLA-A, HLA-B, HLA-C, HLA-DRA, HLA-DRB1, HLA-E, LYZ, MT-ATP6, MT-CO1, MT-CO2, MT-CO3, MT-CYB, MT-ND1, MT-ND2, MT-ND3, MT-ND4, MT-ND4L, MT-ND5, MT-ND6, MT2A, NKG7, PFN1, PSAP, RPL13A, RPS11, RPS12, RPS27, RPS6, S100A11, S100A9, SRGN, TIMP1, TMSB10, TMSB4X, TYROBP
Column: Table1.xlsx-Feuil1-Unnamed_4

Genes (14): ACTB, CD74, FTL, HLA-DRA, JCHAIN, MT-ATP6, MT-CO1, MT-CO2, MT-CO3, MT-CYB, MT-ND3, MT-ND4, TMSB10, TMSB4X
Column: Table1.xlsx-Feuil1-Unnamed_6

Paper: PMC12342016
